Paper: PMC10683112
Source: Rummagene, which extracts columns of genes from supplementary tables. Genes are given as human symbols even where the study used another organism, and not in the table's order.

Column: 12865_2023_589_MOESM1_ESM.docx-2-Gene
Caption: and CIITA type I and type IV. The following primers were shown as Table **S1**  Supplementary Material 1
Genes (22): CCL11 CCL2 CCL20 CCL3 CCL4 CCL7 CCL8 CCR1 CCR5 CD80 CSF1R CXCL10 CXCL2 CXCR1 FCER1A FCGR1A IL10 IL6 IRF7 ITGAM LRP1 TLR2

Column: 12865_2023_589_MOESM1_ESM.docx-3-Symbol
Caption: and CIITA type I and type IV. The following primers were shown as Table **S1**  Supplementary Material 1
Genes (36): CCL2 CCL20 CCL3 CCL4 CCL7 CCL8 CCR1 CCR2 CCR3 CCR5 CD33 CD40 CD44 CD80 CD86 CDKN1A CSF1R CXCL1 CXCL10 CXCL2 CXCR1 FAS FCER1A FCGR1A ICAM1 IL12A IL6 IRF7 ITGAM LRP1 LYN RAC1 RAG1 TLR1 TLR2 TNF
